Paper: PMC12173737
Source: Rummagene, which extracts columns of genes from supplementary tables. Genes are given as human symbols even where the study used another organism, and not in the table's order.

Column: mmc1.pdf-0-Protein
Genes (21): ABHD1, ABHD10, ABHD11, ABHD12, ABHD14A, ABHD14B, ABHD15, ABHD16A, ABHD16B, ABHD17A, ABHD17B, ABHD17C, ABHD18, ABHD2, ABHD3, ABHD4, ABHD5, ABHD6, ABHD8, EPHX3, EPHX4
